Paper: PMC11168432
Gene lists read by software from the paper's tables and supplementary files (Rummagene). Names were converted to human gene symbols, whatever the organism studied; row order is not kept.

Column: mmc1.docx-1-Supplementary_Table_2_The_correlation_of_common_up-related_and_down-regulated_genes_with_A3A_A3B_and_A3G
Genes (40): SAMD9L, ZCCHC2, SPATS2L, SMTNL1, ETV7, RTP4, HERC6, IFI27, OASL, SIGLEC1, IFI6, H2BC5, IFIT5, OAS1, RSAD2, GBP1, LY6E, GBP3, XAF1, SAMD9, IFIH1, IFIT1, APOL6, SEPTIN4, DDX60, IFIT2, OAS3, HBA1, OTOF, CMPK2, SERPING1, HBA2, EPSTI1, ZBP1, HERC5, OAS2, IFIT3, ISG15, USP18, MX1
